Paper: PMC7235245
Source: Rummagene, which extracts columns of genes from supplementary tables. Genes are given as human symbols even where the study used another organism, and not in the table's order.

Column: 41467_2020_16295_MOESM5_ESM.xlsx-Sheet1-Supplementary_Table_2_Summary_of_clonal_and_subclonal_somatic_mutations_in_37_lung_cancer_driver_genes
Caption: revealed SNVs in 35 out of the 37 cancer driver genes assayed (Supplementary Data **2**)  Supplementary Data 2
Genes (37): RIT1, MAP2K1, PBLD, MBD1, APC, STX2, NRAS, EGFR, ARHGAP35, ZNF774, NF1, CTNNB1, NBPF1, SLC39A6, MET, CDKN2A, BRAF, ATM, PIK3CA, ARID2, STK11, SLC4A5, SMAD4, KMT2C, ARID1A, RBM10, KRAS, CDK12, RB1, SMARCA4, FAT1, TP53, KEAP1, CDKN1B, ERBB2, U2AF1, FBXO16

Column: 41467_2020_16295_MOESM6_ESM.xlsx-Sheet1-Supplementary_Table_3_Summary_of_clonal_and_subclonal_SCNAs_of_33_cancer_driver_genes_in_recurrently_altered_genomic_regions
Caption: Previous TCGA studies2,1**3**  Supplementary Data 3
Genes (30): RB1, ERBB2, SMARCA4, ZNF217, CCND3, CDKN2A, FGFR1, MECOM, TERT, ZMYND11, CCND1, PDGFRA, SMAD4, MCL1, B2M, KIT, KDR, MYC, MET, EGFR, MDM2, CDK4, TUBD1, KAT6A, MAPK1, CCNE1, NSD3, KRAS, ARID2, NKX2-1
